Source: Rummagene, which extracts columns of genes from supplementary tables. Genes are given as human symbols even where the study used another organism, and not in the table's order.

Genes (6): AFP, IL6, GOLM1, EGFR, HSPA1A, BRCA1
Column: molecules-22-01048.nxml--Analyte
Caption: for CEA coupled with nanocomposites composed of a secondary antibody and CuO nanoparticles [69]. **Table 1**  Metal nanoparticle-based biosensors for cancer biomarkersAFPEGFRPSABRCA1CEAHSP70IL-6CA-125GP73

Paper: PMC6152304
